Paper: PMC5648893 (part 2 of 2)
Source: Rummagene, which extracts columns of genes from supplementary tables. Genes are given as human symbols even where the study used another organism, and not in the table's order.

Column: 41598_2017_13765_MOESM2_ESM.xlsx-5xssUVR_12-ENSEMBL
Caption: the Illumina HiSeq. 2500 platform, a total of 0.6 billion reads were obtained from **1**  Supplemental Table 1
Genes (1274): ALDH3A1 GJB2 PROM2 PES1 HMGA1 E2F1 EEF1E1 COQ5 NDC80 APEX1 NBR1 EPB41L1 FN1 KREMEN2 DEGS1 MPZL2 TPX2 ACSL3 HTATIP2 DCAF11 BIRC3 EIF3B RBL2 CLDN1 ZNF395 ELMO3 DAB2IP PRSS8 RAB11FIP1 TMEM132A SERPINB1 GTPBP4 RTKN PMAIP1 EWSR1 HNRNPAB EID1 TIMP3 MGAT4B DPH2 AMD1 BCL10 PRPS1 BCL2L2-PABPN1 FTSJ3 PRKD2 TMEM179B SSH3 PSMD12 SCPEP1 BTG2 TXNRD1 DCUN1D5 TLCD3A PDP1 NT5E TRERF1 CTPS1 CD46 PBX2 ACO2 CENPA SLC35F6 GLYR1 M6PR STARD4 IFITM1 LMO7 KIRREL1 SDHA LRATD2 NT5C3B ALG2 ANXA5 PPP1R13L PORCN DDX39A APOL6 PRMT5 CCNB2 CAP1 KLHL21 NECTIN1 BOP1 ZBTB2 HMGCS1 CLIP2 COX6B2 LAMB2 SSBP4 NINJ1 CEBPZ MARVELD1 PBDC1 ATP13A3 SLK PWP1 SH3BP1 MRTO4 IER5 ITPR3 PLXNB2 TSR1 ABHD11 MTHFD1L FOSL1 ATIC FLNA PGK1 DDX42 MPC1 MAT2A CTSD SMYD5 UBTF SLC4A11 NUDC ABCE1 COPS3 PNPT1 TTK TNPO1 LOXL4 TAF9 F11R SP1 MSMO1 DUSP7 DNMT1 RPS6KA4 DLGAP5 SURF6 SF3B4 IRF6 TSC22D3 ELK3 CKS1B UGCG GTF3C6 NTN4 RAI14 TOMM22 KLK13 PPARD NUFIP2 SLX1A DDX24 IL1B ZNF358 ATP2B4 DSP DDX49 LPCAT4 SULF2 HAUS4 EXOC6B SLC50A1 VSNL1 PRKAR1B SRPRB DTX4 STK35 PAK1IP1 TNFRSF1A MAL2 CD9 ASL PPL AIMP2 ST6GALNAC2 SEPHS1 PLCD3 RRP1B KLK8 IGSF3 PPRC1 MSANTD3 BCCIP YTHDF2 SAA2 SYNGR2 DKK1 SURF2 STRIP2 MKNK2 NFE2L1 TIMP2 ZC3H11A DHX9 ISYNA1 ALDH3A2 PHF23 ZMIZ1 PLD2 ALDOC MYO18A UPK3BL1 ANO1 RPE GJA1 PGAM5 KRT18 ALDH1A3 CYP1B1 YIPF5 MID1IP1 IDI1 MRPL15 TARS1 UFL1 TMCO1 HMG20A PTPRS TASOR2 TECR NUSAP1 DESI1 AP3D1 GPX2 NAA40 TRIB1 GRPEL1 EIF3I IFFO2 SLC25A32 OSTF1 BARX2 PTK6 RAB38 HIRA GCSH UHRF1 LDLR FAM20C PNPLA2 EGR1 HJURP PCIF1 SNRPB2 PDCD4 S100A14 ARPC5L ADCY7 PAGR1 PERP RABEPK TMEM223 CCDC25 CAST PSME3 RALGPS2 CLMB H1-10 EIF2AK4 MXRA5 ARHGEF19 CCDC85B TEAD3 ITGA2 DLK2 BMS1 HMGB2 LYAR PAK1 PLEKHG5 SRPK1 SCGB1A1 NAT10 LRRC59 CGN MRPL36 TRAFD1 SH3GLB2 CD82 ZNF385A SLC6A8 SERPINB3 TMEM14B GSPT1 ARHGDIA NET1 SERINC2 NOL8 SACK1D CDC42EP2 IGFBP3 NOP16 SCD DTL CKB IFRD2 ATG4D EIF3G CLTA EBNA1BP2 DNAJC5 FARSB RXRA REEP4 FTL SPINT1 ADCY3 MCM10 MRPL20 ZNRD2 RXRB SETD3 AHCYL1 LTV1 CYP4F11 SEMA3F SUN2 CPNE1 NPM1 SEMA4B SLX1B ARHGEF37 EIF3J INCENP TRMT10C FURIN UGT1A6 CARHSP1 FHL3 SUN1 ARL4D YRDC MTDH NME1 FOXQ1 CCDC51 GRSF1 MXD1 SCAMP2 NCAPD2 PGP DUSP5 PRC1 EHD2 LRSAM1 ESRP1 NPC2 PDCD11 BRIX1 FGFR3 NOC3L OSER1 GPC1 CXCL1 C9orf78 SLC16A5 TGM1 NCF2 HSPA8 SDAD1 TSPAN17 MARCKSL1 HLA-A ISG20L2 WNT10A GSR SRPX2 TOP2A UBE2C CCDC86 TSPAN13 KLHL12 ANXA11 KLK10 SF3A3 SHISA5 LRRC61 FAM162A TOMM5 DCAF13 FAM234A AGPAT5 NUS1 JAG2 CENPF IPO5 RASA4 POMP CLIP4 SCNN1A CNTN1 NHERF1 SDC4 SLC7A5 ADGRG6 PFDN4 TTC9C TRIM26 ATP1B3 FAM50A UBXN7 RETSAT GLRX3 CDKN1B SLPI FDFT1 MYH14 BAZ1A SLC35C1 H2BC12L BNIP3L ITGB1 SRSF4 TIMM17A NAE1 ACTG1 DUSP10 STAT1 HAT1 TAPBP JTB MPHOSPH6 CBX5 ALDOA SLC27A4 BCAR3 CARD19 CDK4 KEAP1 PSMG1 MRPL3 TNS4 H2BC12 ABHD4 COPG2 MYEOV YTHDF1 SLC71A2 RUMY3 DDX21 GOLM1 IGFBP6 RPUSD1 CNOT12 MTERF3 TFRC PFKFB3 TOP1 WASF2 KIFC1 KIF22 RASSF7 NIFK MALL PGD TIMM10 RABGAP1 CDKN1A EPHB3 DAG1 PODXL ID3 CACYBP ADSS2 KRT6C SLC37A2 SIGMAR1 ACTB CUL1 ETS1 HPS3 PITX1 EDIL3 NOLC1 TRA2B SFN PPT2 TOB1 B4GAT1 CCT2 NUCKS1 CAT PTPRK TCOF1 UAP1 DDX18 AKR1A1 GPI PRRC2A ACSS2 UTP18 STN1 PRPF19 RABGGTA DUSP12 NCS1 KYAT3 DNAJB11 PCSK9 OGFOD1 RALBP1 CYSRT1 IRF1 TRIP10 COL4A2 LYPD3 KPNA3 ALOX5 AMOTL1 C1orf116 C3 KCNK5 RLIM KIF11 CD24 DUOXA1 SLC52A2 IRAK1 RIN2 MRPL33 OLFML2A PRR15 RAC2 HNRNPU SDC1 OAS3 VAV2 ATP1A1 DNM2 TXNIP VOPP1 HMMR TFAM FAM120AOS ABHD3 MIS18BP1 TRMT6 DHTKD1 EIF3M PLEK2 GATAD2A NUCB1 ERMP1 CKS2 FARSA GCLC MIF4GD CNOT1 SLC4A2 ADAM15 RBMX IMP4 STARD10 IPO4 DCTPP1 KCTD12 RACGAP1 TSPAN1 DRG1 C6orf132 GNPNAT1 KREMEN1 CDK1 HSPD1 CAPN1 WBP2 TXNDC9 CHEK2 GRINA ERRFI1 ARFIP2 MIB1 TSC22D4 POLDIP3 DHX33 FMR1 CCDC47 GOLGA2 PPP1CB PYURF PAQR7 NOP58 EVPL KRT7 DDB2 LCP1 PTDSS1 FBXO34 ASS1 GALNT5 THBD CAD PBK MAPK13 TACSTD2 TRIO IGBP1 UPF3B PDHB RPL7L1 SHC1 KRT15 UNG CRABP2 ASNSD1 ULK3 HINT3 CCDC14 TGFBR2 WFDC2 EXOSC10 TNFRSF10B ZER1 PLEC IDH1 RABEP1 NUCLEOLIN DSC3 IGSF8 MT1E MSRB1 SERPINB13 TEAD4 AHNAK ABCA2 CLDN7 SPRR1A NOP56 OAT F2R NRP2 DEPDC1 HSPB1 TGFBI TCAF1 EEIG1 MIX23 CNTRL LMNB1 CCNQ LRRC47 CAMLG TSTD1 LTB4R SLBP ATP6V0B THAP12 JAG1 ZNF593 WDR43 RHOV MUC4 ATP6V1C1 ABLIM1 AMTN UBC WDR5 EXOC1 KCTD9 NSMAF DNTTIP2 ECT2 ABHD17C HNRNPK TMX2 TMEM126A IMP3 PLXNA2 YOD1 LTBP3 LRP11 CELSR2 SYNCRIP KRT14 HAS2 CLCA2 COL4A1 MCMBP TRIM29 HCAR2 GCNT1 UPP1 NDUFAF8 SRSF3 TUT7 METTL25B TMOD3 IFITM3 GRB7 MATN2 NMRK1 PTHLH TMUB2 POLR3K SH2D4A PCDH1 CDCA8 RRS1 PDLIM1 ULBP2 KMT2E NMU GOT1 ZFP36 LLGL2 CLDND1 NECTIN4 ZNF185 SLC39A6 POFUT1 TJP2 GCLM HCAR3 PTK7 MRPS2 SAT1 CCN1 EIF1AX SLC2A1 ETV4 GLTP ADIRF USP14 CDH1 ESF1 BYSL NEK7 ELOA SIVA1 ESPL1 NCOA3 ITM2B IRF2BPL ZFAND2A IRX2 SAA1 LAMC2 GNAI2 MFSD6 ZNHIT2 CLU SENP3 ACADVL FAT1 SLC3A2 PLAAT4 PITPNM1 REXO2 CD44 TNFRSF12A FAT2 HGH1 PDCD2 PIK3C2A IL20RB TNFAIP2 RRP7A MRPL12 CCNF CRYBG1 NSUN2 MYBBP1A ARHGEF16 SRSF7 UPK3B CA2 SLC39A14 MAGEF1 NCOA7 BOD1 GRHL2 PNISR MRPS35 CYTH3 SERPINB6 CRIP2 AKR1C1 HUWE1 DPCD DKC1 THAP4 METAP2 PVR XPO6 TMEM63B MYO5B PYGB WTAP CBX6 NUMA1 POLR1F PPP1R8 AKIRIN1 DGKA TNFRSF10A CALB1 PIAS3 PNP MAOA MMUT RBBP8 NOP14 TMEM126B EIF4G2 NAXD RARS1 MVP TSN MYO1E SF1 DTX2 WDR74 SSBP3 LAMA5 KIAA0040 RAB5B CBR1 PHC2 NABP2 RAPGEFL1 SPON1 TMBIM1 QARS1 SLC44A2 FUT8 TM4SF1 ANKRD40 EIF2S1 YPEL5 CDA CTNND1 UNC5B SRD5A1 CXXC5 CDK5RAP3 PARP4 ATP6V0E1 NOL7 TRIM56 NOTCH1 CAV2 WDR75 VAMP2 HBP1 PSRC1 MYBL2 HMGCR INPP1 ATL2 SPRR1B PRELID1 HGS LPCAT2 SUCLG2 ATAD1 SCRN2 MDK SLC45A4 HEATR1 AMOTL2 TRMT1 RTRAF FAM89B ATAD3A RARG EPHA1 ELF3 NOL11 KRT13 PEX6 ITGAV DEF6 CKAP2 LRP1 ELAC2 ENTR1 TPRKB LMNA TGFA SRM SERTAD2 AQP3 PIEZO1 IL1A DSG3 FAM110A CDK2AP2 ALDH3B1 IFI30 CTDSPL EPPK1 MKI67 MKRN1 CLDN4 NT5C2 TEX261 CCNG1 IFITM2 GLS SRRT ZNF488 PPP1R14C OGDH ITPKC PELP1 IL6ST MRM2 ID1 IFNGR1 TINF2 TOMM6 GINS2 OCIAD2 SRSF1 SLC43A3 CDCA3 HMG20B AP2A1 RASSF10 AURKB KNL1 EXOSC2 KRT6A POLA2 RBFOX2 ODC1 PMEPA1 KIF4A GM2A FUS THEM6 KLK11 BUB1B DHPS NIP7 PDLIM4 NDRG1 PFDN2 POLR1C E2F4 MYH9 MIDN LRG1 KLF5 GRK2 NME1-NME2 GLUD1 GABARAPL1 CRB3 GFM1 GSTK1 EHF IQGAP3 MCFD2 TMEM9 NCBP1 UTP4 COA7 DUSP6 GPKOW FXYD3 NUF2 RSL1D1 LY6K TTC27 TMEM41B EFHD2 UBE2H SLC38A1 UTP11 SPAG5 ISCU JUND PIR PDF NFKB1 DNAJA1 CKLF B4GALT5 ATP13A2 PITPNA TIMM23 HRAS GBP3 DDX1 CTXN1 UBXN6 EME1 GAS6 ETF1 MCM3 TKT CCT6A WDR77 REPIN1 MRPL57 ICE1 MINK1 SKIC8 FRMD3 SLC38A5 PTPN12 HSPE1 HLA-E DCBLD2 ALS2CL ZFC3H1 PDLIM7 NGFR ABCF2 PDZK1IP1 LYPD1 ZNF219 ITGB6 CYP2S1 S100A4 RB1CC1 TFPI2 PRRG4 GTF3A KIF20A RIPK4 RANBP2 LAMTOR4 NFE2L3 TOM1L2 PDCD5 TMSB4X WSB1 UROD ANKRD52 PEA15 PTTG1 NOP2 AKR1C3 TOMM40 EIF5 FOSL2 CSTA SMN1 AGRN CAVIN3 LETMD1 SREBF1 WARS1 IL1RN PRPF4 TMEM181 AUH CIAPIN1 POP7 CAPRIN2 NEK2 EPS8L2 KRT4 PTGR1 CDV3 CLPTM1L ACTN1 MAP3K6 NDFIP2 AKAP1 HSPH1 MRPS17 EFNB2 MAPK3 BCL2L2 TXNDC17 JUN TGS1 PJA2 UBLCP1 ARHGAP5 IP6K2 RRP36 DCAKD SLC12A6 ANXA1 TNFAIP3 U2SURP SLC29A1 VSIR DDX60 RUVBL1 CNN3 DVL1 PTGS1 RUMY2 ARL8A GNL3 ATP2C1 LPCAT1 CKAP5 NIPSNAP1 MUC1 FOXO3 R3HDM2 AMIGO2 SEMA7A OSBPL3 SNAI2 PUM3 DOLK PROSER2 GPRC5B CERS2 CITED4 PNO1 CALM3 HPGD KNTC1 KHNYN RNASEH1 NHSL3 FABP5 FGFBP1 NAB1 DGCR2 DNAJA3 ARL4C SIK1 NAB2 BAZ2A YIPF1 BRMS1 BLVRB NCLN ZFR GEMIN4 PTPRF ABCC5 FBXO27 KIF2C TOR1A HES1 SLC25A13 HSPA1B MAGOH PRNP FERMT1 TRIM16 SCARA3 BCAM FASN PCK2 CAMK2G ARAP1 SNX33 KCTD3 LDAF1 TSR3 SQSTM1 SCEL MTRR ZC3H15 ANKZF1 THBS1 KIF14 ARL6IP1 PLEKHF2 RAB14 ABI1 BBLN HOMER3 CDCA2 PPAN SKA3 TMEM87B SLC35B2 HLA-C NDE1 WDR46 RAB25 SFPQ FST NIPA2 STAT2 TIMCC RNF5 RUMY4 IFI16 DHRS1 DDIT4 SEC61A1 PKP1 ATG16L1 CELSR1 HNRNPM MMP7 INSIG1 STEAP1 KRT5 GBP6 SERPINE1 MMP28 RBM3 FTH1 SHMT1 LARP1 MMP2 NDC1 ERCC5 EIF5B FOXE1 HLA-B HBEGF ZMPSTE24 CDCA7L GPS2 SSU72 TBC1D4 LY6E CISD3 XRN2 SLC25A1 TAX1BP3 COPRS ITGB5 UTP14A BUB1 CCDC9B UTP6 PUS7 MBOAT1 TRIP13 BRD8 HMOX2 GLUL HSD17B4 RSRC2 LAMA3 SRSF2 MIMS2 SLC25A23 LSG1 TEX10 PHLDA1 ANKRD10 GORASP2 RRP9 IER3 GPRC5A TIMM9 TIA1 ANLN MTHFD2 GBA1 CKAP2L WDFY1 FSTL3 CTNNBL1 PPP2R5A MYO6 EMP2 ZMYND19 CCNA2 ATP1B1 BAG3 MAT2B SLC38A2 CORO2A SREBF2 EXOSC4 UBE2N AURKA RALGDS NUDCD1 CCDC28A DUOX1 NRARP NPC1 TUBA4A HK1 ADAMTSL4 S100A9 PPIF XBP1 ALYREF XPO5

Column: 41598_2017_13765_MOESM2_ESM.xlsx-1wkr-Name
Caption: the Illumina HiSeq. 2500 platform, a total of 0.6 billion reads were obtained from **1**  Supplemental Table 1
Genes (792): CAD GEMIN4 ITGAV SLC27A2 CTNNAL1 SERPINB1 RRP7A GTF3C5 LDLR CERS2 FASTKD5 LAPTM4B MAPK3 SDC1 TMOD3 AGPAT2 HES4 DDX56 NTMT1 CD276 REXO4 ECPAS PLXNB2 PRSS8 CDC45 LSM10 WDR5 RRP9 RIGI IRF3 ASPH IRAK1 PLTP PSMB7 MRPS17 KRT5 NCOA5 GTF3C4 NDRG1 HNRNPAB DUSP7 CCT2 MRPL50 CXCL6 STMN3 CDC42EP1 DNAJA1 TM4SF1 PPP1CB FGFBP1 HADHB SCARB2 TUBB4B DSG2 MAOA DDX17 NME1-NME2 SLC71A2 TRAF2 SWI5 HSPA1A UFM1 ZC3HAV1 BRAT1 NEK7 MAPRE2 PELP1 ZNHIT2 GLRX2 RMI1 ATP1B1 FUS PAXX ABITRAM MT-CYB FOSL1 MOGS RRM2 RNF19B SERPINB2 CLDN1 PSMD5 NOP2 SERPINB13 DKC1 SCO2 PPP1R2 EXOSC4 H4C9 SQOR RCOR1 MED27 IL32 IL1RN PGM2 PAK1IP1 TXN PNO1 SF1 NIP7 BIRC2 BNIP3 RCC1 STAG2 PTGES2 MAN1B1 GPD2 SMDT1 PIMREG PJA2 COX5B FASN RAC2 MYD88 FOXO3 GLTP ACTB OTUD1 TRIM14 ZMIZ2 ANO1 YWHAH ALDOC H2AC6 EIF2S1 PPP2CB OGFOD1 KRT18 ZNF207 DLG1 NUDT18 TIMCC GM2A MSANTD3 KDM1A KHSRP SLC10A3 SPR NOP16 HK1 HSDL2 CARD6 ALG5 CNTN1 PCDH1 RGS10 FAM120A IFIT1 PNRC1 ATAD3A LPCAT1 ELP1 HMGCS1 WNT4 RNF20 HAUS4 TYSND1 PROSER2 TOB2 POLE3 RBMX MRPL32 COA4 ATG4D CTSV YPEL5 CIZ1 TNFRSF12A TOP2A SAT1 PAK6 KRT14 SCGB1A1 DUS1L MSMO1 CDA BORA PANK3 TINF2 UTP18 PTGES UMPS TRIM32 COPS9 NR2F6 ZNF593 PLXNA1 NANS BSCL2 DDX5 RNF141 LRATD2 DNAJA3 ZNF622 CCDC28A QSOX2 HSPH1 NGFR ALKBH7 RC3H2 PIM1 SQSTM1 IGFBP3 VSNL1 BAZ1B LARP1 UHRF1 BCLAF1 HERPUD2 PINK1 SAPCD2 BTG2 TUBA4A ALDOA RABEPK ADM CALM3 DAB2IP ANAPC7 COMMD7 AUP1 IPPK DAPK1 MIB1 FDFT1 PRKAR1A DDIT4 PYCR1 NCBP1 TSPAN13 TEX261 KYAT3 MLF1 CRABP2 CYB5R3 ZMPSTE24 NOP56 YARS1 GPI GAS2L1 EMP1 PRCC WASF2 MICALL1 DDX60 MRPL57 FAM120AOS LIMK2 SAMD1 PRXL2A S100A9 DDX39A QSOX1 COL12A1 CPSF6 PRRC2B HSPA8 NUCLEOLIN ZMYND19 CLPTM1 POLA2 CARNMT1 SF3A1 URM1 JUND XPR1 SCAMP3 SLC35F6 RABL6 CPOX EFNB2 FBXW5 ISG15 POLR1C CCDC85B VAV2 SIGMAR1 CDKN1B ADSS2 DOLPP1 HPDL PGAP4 PLEC SEC61A1 DPM2 UGT1A3 TPP1 YTHDF1 SELENOO OASL PLAAT4 TAF9 SCARA3 PGK1 WBP2 KRT13 SCNN1A TBCC TMEM250 CYP1B1 SET PEX2 CALR MORF4L2 SUCLG2 C9orf78 CITED4 EPB41L1 FTL IFITM3 ZDHHC12 MRPS2 SRPRB KLF6 RANGAP1 EIF3J H2BC11 RPUSD2 FOXM1 TFRC DTX2 ADAM8 PTPA UFD1 PHF19 LPAR1 BICD2 DUSP6 POLR2F LAMA3 PCSK9 TMEM214 HIRA DHTKD1 MXD1 ERRFI1 TTC9C ZNRD2 SCEL ALG3 FXR1 NUMA1 PITPNB IL6ST ARPC5L EEF1A2 MYH9 NOP9 TRIP13 SH2D4A PPP2R5A SWAP70 XPO5 UCK1 APP RAVER1 RAB6A TMEM184B IFIT2 UTP4 INSIG1 CLU SLC43A3 RND3 FGFR3 CHMP5 EIF3D SURF2 IL7R TP63 GPR107 LMBRD1 RHOV RFC3 ATF4 HCFC1R1 PIM3 SLC37A2 RALGPS2 RTCB RNF181 TMBIM1 RXRA XBP1 DKK1 NDUFA6 SLC31A2 SRSF2 TOMM22 EIF5 YRDC MTFP1 BCR INTS5 CHMP1B STARD4 TRUB2 CCDC167 TNFRSF10B WDR74 PIK3CB PDZK1IP1 LYPD3 ANLN ALDH1A3 CRIP2 CRB3 RAB5B BCAM S100P MT1X NUP188 ITGB5 SRSF1 TGIF2-RAB5IF TRMT6 ID3 TDRD7 IFRD2 PUM3 PTPRA RAP2B EHF SSNA1 GYS1 CYTH3 ACSS2 TARS1 TNFSF9 NMB C3 TBC1D13 KLHL5 SLC7A5 ODF2 HCAR2 TNFSF10 TOP2B PDCD4 SEC16A CEBPZ GOLPH3L ECM1 RBM3 BLCAP FST SREBF1 RPF2 HSPB1 SLC7A1 ABCF2 ARRDC3 EPS8 DUSP9 KRT15 FARSA PQBP1 TSR2 GPS2 AMOTL2 KRT4 MEPCE TOR1A DNAJC11 CARHSP1 ORC5 RPS19BP1 ID2 MATN2 H1-2 SRM TXNIP H1-0 DRAM2 SAMM50 TSR1 CLPTM1L UBE2L3 ZBTB2 PLAT CRYZ SLC29A1 SFPQ SPOUT1 TXN2 IVNS1ABP PSAT1 SCRIB ARHGAP23 CHAC2 ANXA10 TUG1 FYB1 PRPF19 RRAS SURF4 SAA1 TSTD1 PMAIP1 NAT10 GON7 MAP1LC3B NUP50 PORCN SLC50A1 EEIG1 CTXN1 ASNS C9orf40 ALG2 ATP8B1 IARS1 PES1 MCM5 BHLHE40 SLC35A4 TSLIG3A SLX1A GNL3 LYPD1 ARL6IP6 BNIP3L DRG1 RPP30 PHF5A DSC2 SEPTIN10 KCTD11 NR1D2 IFIT3 LDHA RBM14 GALNT12 LCP1 TBC1D2 MAX TSPO ARHGDIA IGFBP4 ALDH3B1 PRKAR1B IRF6 KRT6A DTX3L FAM162A LYAR AHSA1 PRNP NIPSNAP2 KIF2C CTSA HES1 WARS1 DENND10 ZNF367 HRAS FEN1 ETS2 IFI44 IGSF3 RAD21 GPX2 PPP6C COMT AKIRIN2 MT-ND1 LRR1 PPIF SLC6A8 TMEM219 MIEF1 NLRP7 BRIX1 POLDIP3 SPTLC2 UNG PRR15 DDX21 GLE1 AMD1 POLR2L ENTPD6 MTRR CDK4 TPD52 LMF2 RIPK4 CLUH UNC5B LANCL1 PPP1R14C ZDHHC6 INSIG2 TXLNA FDX2 ITM2B SAV1 LDAF1 DPH2 NIFK GBA1 MACROD1 EIF3B MYEOV ADK TIMM22 H1-10 FBXO7 TOMM5 GABARAPL1 ACSL4 SNRPD3 SNU13 CARD10 TRABD PACSIN2 CKB GNPDA1 ACO2 HSD17B8 GAPDH LAD1 PSME3 TMEM223 SLC27A4 LCN2 LRRC8A PISD CNOT8 NCLN CEBPD GJB2 MMP7 H2BC12 OAS3 ELOA BCL7B ZC3HC1 ANKS6 UPK3BL1 BOP1 PRPF4 SOX7 WDR43 CLN6 RAPGEFL1 TRIM26 SLC4A2 H2BC12L ANP32B SLPI ACKR3 SEC61B ELMO3 HMGN4 MRM2 CCDC86 NR3C1 TOMM40 SLC1A5 FTSJ3 BYSL WDFY1 PLK2 AK1 RRAS2 SLC38A1 RCN2 FOXE1 E2F4 SYK CEBPB PLS1 SLC52A2 NOLC1 BRMS1 TTLL12 WDR46 AIMP2 NOL11 ADISSP RPUSD1 MAL2 UBC ZNF488 CDC25C CDKN1A SPTAN1 CBX6 TTI1 P4HA1 MRPL36 PGAM1 IDI1 TGM1 HMGB2 TMEM256 EWSR1 TRIM25 ISCA1 JTB CDK1 SLC35C1 JAK1 SPRR1B RPL35 SLC2A1 APOBEC3C MAT2A SMG5 TNPO1 RAPGEF1 PHPT1 ABCE1 HK2 NSUN2 IGF2BP2 IMP4 CDC26 NINJ1 PCIF1 CKLF ID1 CALB1 EXOSC2 SCD LTV1 FKBP8 THEM6 CREG1 WDR77 PHLDA2 CD9 TMEM203 MRTO4 FN1 AP1B1 SLC38A5 TMEM160 DDRGK1 GLUL MT-ND2 NT5E MMP1 LRRC1 MAP2K1 KRT6B BTG1 TIMP1 ABCB7 CTPS1 SRSF6 GSPT1 PDLIM4 HBP1 RRS1 TM7SF3 MAPK6 MCM3 FRMD6 PALM2AKAP2 ABL1 TEX10 NAA35 ERO1A CAT CYSRT1 H2BC5 COPG2 S100A14 NCAPH2 SKA3 CCNY PYGB UBAC1 CISD3 ENTR1 DOLK AQP3 LAMC2 TSC22D3 MARCKSL1 SELENOW FERMT1 NUDC APOBEC3B MTHFD2 SRRT ARLN SH3BP1 NDUFA8 PMPCA

Column: 41598_2017_13765_MOESM2_ESM.xlsx-1wkr-ENSEMBL
Caption: the Illumina HiSeq. 2500 platform, a total of 0.6 billion reads were obtained from **1**  Supplemental Table 1
Genes (786): RPS19BP1 SPR CRB3 FOXE1 LPCAT1 UFD1 FGFBP1 CD276 CARD6 PPP1R14C RNF181 MSMO1 NEK7 TMOD3 STARD4 SLC4A2 GM2A PCDH1 IGF2BP2 NR1D2 TNFRSF10B S100P FTSJ3 PELP1 SERPINB1 KRT14 SLC27A2 CTNNAL1 LYPD1 IDI1 MLF1 ETS2 KDM1A LTV1 ZDHHC6 PGK1 KLHL5 LRR1 ENTPD6 DUSP9 NSUN2 PGAM1 ANP32B PTGES SPTLC2 POLR2F NDRG1 PDCD4 DDX17 MARS1 DSG2 UPK3BL1 HBP1 CLDN1 CCDC28A CPOX RRS1 UHRF1 DKK1 ELP1 TOR1A ENTR1 IFRD2 PRCC ABITRAM SRSF1 GSPT1 EPS8 ATP1B1 NOP9 TOMM40 ACTB TNFSF9 TOP2A GALNT12 KRT6A TRIM26 RC3H2 ELOA ALG5 MAP1LC3B PHLDA2 CRABP2 DKC1 PTPRA IFIT3 NTMT1 TSR2 CCDC85B CTSV RCC1 PLK2 SAV1 PLS1 SREBF1 ECM1 PHF19 TNPO1 ORC5 HCAR2 MRPL57 HMGN4 ITGAV TM7SF3 NCAPH2 LYPD3 RABEPK TSC22D3 HMGCS1 MRPS2 C9orf40 CYB5R3 DDRGK1 NME1-NME2 ZBTB2 CRIP2 GLTP ZMYND19 POLR1C ADK YARS1 CCDC167 GTF3C5 KRT5 SLC50A1 AGPAT2 ZNF488 TNFRSF12A LANCL1 PDLIM4 CLPTM1L SWAP70 SELENOW ELMO3 AUP1 LAMA3 SLC29A1 TAF9 BNIP3 ARHGDIA MRPL32 FAM120AOS HERPUD2 RRP9 DDIT4 ABCE1 PSAT1 ACKR3 PYCR1 TRMT6 DRAM2 IL6ST DOLPP1 CHMP1B H1-0 TMEM219 PRXL2A SQOR SRM SAT1 NANS SUCLG2 RBM3 ISCA1 UCK1 ATP8B1 CEBPB UNG TMEM223 QSOX2 GLRX2 PIMREG LRRC1 NINJ1 TSLIG3A FASN ALG2 DDX60 HAUS4 SRSF2 RBM14 PNO1 CARNMT1 POLA2 GABARAPL1 UNC5B RMI1 IL32 LRRC8A CLN6 BRMS1 CERS2 CRYZ SCRIB PEX2 PRKAR1B TTI1 SLC2A1 CYP1B1 LCP1 SPTAN1 SLC52A2 ZNF367 CKLF AMOTL2 IRF3 WDR46 GPR107 DUSP6 HSD17B8 CITED4 LAD1 CDC25C FYB1 HPDL NDUFA8 BTG2 DAB2IP LSM10 STAG2 ABCB7 SQSTM1 FUS BTG1 CISD3 DRG1 ITM2B SAA1 KCTD11 PRNP DDX39A BAZ1B FAM162A EPB41L1 DNAJA1 BCAM JAK1 FBXO7 MTFP1 EXOSC4 XPO5 PSMB7 ABL1 NOP2 MAN1B1 CEBPD NMB RHOV RRM2 MARCKSL1 AK1 CARD10 GPS2 AKIRIN2 NUP50 MAT2A MTHFD2 DPM2 CEBPZ ANO1 HES1 MYD88 DAPK1 SAPCD2 EIF3D TSPAN13 PITPNB FOXO3 IGFBP3 H1-10 TTLL12 PIM1 NT5E CNOT8 CAT CYSRT1 CPSF6 FOXM1 PORCN PPP1CB SET RTCB SFPQ CTPS1 RCOR1 S100A14 H1-2 TMBIM1 SEC16A FEN1 TPD52 TGM1 SEC61B CHMP5 BORA DTX3L CLUH IGFBP4 PRPF19 CCT2 TTC9C PLXNB2 ANXA10 EXOSC2 THEM6 HRAS APOBEC3B ZMPSTE24 HSPB1 SCARA3 PLTP XPR1 H2BC5 RPL35 IVNS1ABP PTGES2 SURF2 SLC38A5 SLC37A2 ID2 LARP1 RIPK4 IFIT1 HSPA8 ODF2 MATN2 GTF3C4 PGM2 EEIG1 WNT4 ISG15 ANLN TSR1 RRAS WDR43 TGIF2-RAB5IF ACSL4 MIB1 RALGPS2 TEX10 MOGS SCD TIMP1 HIRA PCIF1 SLC35C1 TMEM184B GNL3 PROSER2 KYAT3 HSPA1A RAB6A PHF5A ZNRD2 JTB ADISSP MIEF1 HES4 KRT13 GYS1 WDR77 FGFR3 ZNF622 RRP7A TIMM22 NIFK PMPCA ADAM8 H2BC12L RNF19B ERO1A TP63 FN1 PJA2 CDKN1B SLC27A4 NGFR ADSS2 GAS2L1 PSME3 UMPS TOP2B DOLK STMN3 BRAT1 EMP1 PMAIP1 MT1X CALB1 DLG1 GPX2 OAS3 YRDC SLC43A3 TXNIP BRIX1 SAMD1 TM4SF1 POLDIP3 H2BC11 RXRA CNTN1 LIMK2 SDC1 UBAC1 OASL PLXNA1 LMF2 NUP188 EWSR1 LCN2 ZNF207 MCM5 MYH9 COX5B PPIF FKBP8 MED27 WDR5 SLC38A1 EIF3J ITGB5 GLE1 IRAK1 VAV2 ZDHHC12 SNRPD3 ARLN NAT10 TMEM250 RPF2 DDX5 SIGMAR1 PES1 FOSL1 H4C9 GPD2 RAB5B CYTH3 TDRD7 RPP30 SEC61A1 SMDT1 NR3C1 SLC6A8 TRIM32 RCN2 PANK3 IL7R FXR1 ACO2 MAPRE2 MICALL1 RND3 BICD2 SERPINB2 MAPK6 NCOA5 ZC3HC1 AIMP2 TRIM14 ASNS MRTO4 ID3 TUBB4B PPP2R5A GJB2 RAPGEF1 POLE3 PNRC1 GPI CALR WDFY1 MRPL36 HADHB SCGB1A1 TXLNA CDA ALDOA BCLAF1 ALKBH7 RAVER1 FAM120A GON7 CDC45 SRPRB SNU13 SEPTIN10 NOP16 ADM XBP1 HCFC1R1 H2BC12 TSTD1 APP NUMA1 DNAJC11 TRAF2 GBA1 COL12A1 CCNY ARPC5L VSNL1 DDX56 SH3BP1 NOLC1 PRKAR1A ZNHIT2 HSDL2 PGAP4 TOMM22 RAPGEFL1 PLAAT4 SF3A1 ZMIZ2 SSNA1 WDR74 ALDH3B1 IFI44 URM1 IL1RN CARHSP1 FDFT1 LAMC2 MORF4L2 MRPL50 AMD1 MAOA SERPINB13 PLEC SKA3 MRM2 PQBP1 QSOX1 EIF5 ALDOC INSIG1 KRT15 ZNF593 NUDC GEMIN4 SCEL TRIM25 S100A9 JUND PDZK1IP1 EIF3B TSPO FST TXN2 FRMD6 CAD ANKS6 HNRNPAB KIF2C LPAR1 CALM3 PRPF4 ACSS2 GNPDA1 UBE2L3 TARS1 NOL11 PRSS8 DUS1L UBC INTS5 POLR2L PRR15 SLC10A3 OTUD1 FTL RGS10 WARS1 IFIT2 RAC2 IFITM3 CDKN1A YTHDF1 ZC3HAV1 TMEM256 INSIG2 NAA35 HK1 LDAF1 CBX6 AQP3 NLRP7 NR2F6 PPP6C LAPTM4B SLPI KRT4 NUCLEOLIN NOP56 FBXW5 EIF2S1 SCARB2 RNF141 SH2D4A TRUB2 TYSND1 DTX2 SPRR1B SLC31A2 TIMCC SLC35A4 RIGI YWHAH C9orf78 TMEM214 OGFOD1 TMEM160 PUM3 PAK1IP1 CLPTM1 NUDT18 SRSF6 MAP2K1 KRT6B BCL7B KLF6 TFRC HMGB2 RPUSD1 SLC7A1 BNIP3L ALG3 CXCL6 LDHA RABL6 ECPAS RRAS2 BSCL2 IARS1 LYAR PCSK9 LDLR REXO4 NCBP1 PIK3CB SLC1A5 CHAC2 CTXN1 ALDH1A3 TMEM203 NIP7 CDK4 MSANTD3 TINF2 FASTKD5 MRPS17 COPG2 RANGAP1 PINK1 RFC3 ARHGAP23 FERMT1 MTRR MEPCE TUG1 UFM1 BCR SWI5 PHPT1 MMP1 EFNB2 AHSA1 C3 SYK MAL2 ATF4 GARS1 RBMX ERRFI1 SLC71A2 TPP1 KHSRP YPEL5 TOB2 SLC35F6 DHTKD1 IPPK CDK1 TRIP13 TXN SLC7A5 MAPK3 ASPH SAMM50 ATAD3A CDC26 SLX1A IGSF3 IRF6 EEF1A2 SMG5 MXD1 NDUFA6 PISD COMMD7 UTP18 PLAT LRATD2 FDX2 HK2 TBC1D2 WASF2 KRT18 BYSL PPP1R2 HSPH1 APOBEC3C TBC1D13 LMBRD1 TRABD CCDC86 TOMM5 TNFSF10 WBP2 MCM3 RAP2B COA4 DPH2 MAX DUSP7 COPS9 RNF20 EHF CKB AP1B1 MACROD1 RAD21 GOLPH3L RPUSD2 MMP7 PYGB IMP4 PPP2CB FARSA SCNN1A BHLHE40 NIPSNAP2 DSC2 SOX7 E2F4 PTPA P4HA1 SURF4 PSMD5 SRRT ARRDC3 SCAMP3 GAPDH PIM3 ANAPC7 H2AC6 ARL6IP6 COMT MYEOV ABCF2 SELENOO BOP1 CIZ1 SPOUT1 SF1 CTSA DENND10 TBCC PACSIN2 DDX21 TUBA4A BLCAP BIRC2 NCLN GLUL CLU CD9 CDC42EP1 PAXX TEX261 DNAJA3 ATG4D CREG1 ID1 UTP4

Column: 41598_2017_13765_MOESM3_ESM.xlsx-Sheet4-Name
Caption: analyzed in cells that were collected at one week after the 5th ssUVR exposure (1**2**)  Supplemental Table 2
Genes (152): CKB NCLN MXD1 TFRC MCM3 RAPGEFL1 COPG2 PNO1 WDR43 NDRG1 GLUL NOP2 DUSP7 VAV2 KRT15 PDZK1IP1 SLC2A1 ACTB EIF3J FERMT1 AIMP2 DPH2 NOP56 NINJ1 LYPD1 CNTN1 SRPRB NT5E HMGB2 MAT2A ID3 ITGB5 CDK1 TGM1 PAK1IP1 RALGPS2 PPIF WDR77 DDIT4 SCGB1A1 DUSP6 ENTR1 FGFBP1 PDCD4 SQSTM1 EXOSC4 LAMA3 CD9 GLTP EHF KIF2C HCAR2 SLC50A1 IRAK1 ZMYND19 FDFT1 KRT5 HSPH1 S100A14 MYEOV CAD CCDC86 HAUS4 ALDH1A3 EFNB2 CITED4 ALDOC FGFR3 HSPB1 YTHDF1 SLC37A2 KRT4 PDLIM4 SRSF1 S100A9 PUM3 HBP1 FUS SFPQ TXNIP SF1 LDAF1 LTV1 ID1 TSC22D3 CRABP2 MYH9 SERPINB1 IGFBP3 MATN2 NIP7 ATP1B1 DKK1 UTP18 PROSER2 PRSS8 BYSL LYAR GPI WDR74 PORCN SLC29A1 SDC1 UNG RIPK4 SLC38A5 TNFRSF12A YRDC SURF2 RRP9 AQP3 PGK1 PELP1 CALM3 ANO1 LAMC2 RRS1 PLEC PALM2AKAP2 KRT6A SCARA3 ANLN CAT EWSR1 HSPA8 TOMM40 PRNP FOSL1 BNIP3L KRT13 C3 SAA1 GJB2 CTPS1 CALB1 TUBA4A YPEL5 NOP16 TOP2A HIRA ALDOA PCDH1 FAM162A PRKAR1B MRTO4 RHOV SRM LPCAT1 WDR5 SLC43A3 CDKN1B H1-10

Column: 41598_2017_Article_13765.nxml--Upstream_Regulator
Caption: To study the functional relevance, the DEGs identified in the highest dose of ssUVR (1**2**)  Top activated and inhibited upstream regulator in cells exposed to 5 repetitive ssUVRFOXM1TP73NFE2L2MITFEHFSTAT3NUPR1CBX5ATF3SMAD4MYC
Genes (11): MYC NUPR1 EHF FOXM1 NFE2L2 TP73 ATF3 CBX5 MITF SMAD4 STAT3
